Paper: PMC12335992 (part 2 of 2)
Source: Rummagene, which extracts columns of genes from supplementary tables. Genes are given as human symbols even where the study used another organism, and not in the table's order.

Column: mmc4.xlsx-Prot_index-A1BG
Genes (1589): SERPINB7 EPB41L3 TNFRSF1B ADAMDEC1 COL28A1 KRT6C C4BPA SLITRK2 SERPINI1 PIK3IP1 GOT1 CALCA MERTK PLBD1 BACE1 S100P STX12 NELL1 IGFBP7 FGFR2 SUSD2 ALOXE3 RARRES2 SPON1 TNFRSF8 PAM TM9SF3 PCMT1 NSF VCAM1 YWHAB LY6H LMAN1 FSTL1 SLC12A2 HLA-DRB1 CALML5 SLC3A2 C1R ACTN4 MAN2B1 COL15A1 B4GALT1 OPCML MFRP PTPRS KIAA1549L PRKAR1B LRRN1 SOD1 CTSH IL6R HSP90B1 ELFN1 TWSG1 NTRK2 SEMA7A SEMA4A RGMB NRGN ORM1 DPT PLXNB3 CD320 SKP1 FKBP1A GAS1 PPP5C GAP43 RPN2 MCAM EFNB1 C3 EIF4A1 MMP17 ALDOA CNTN3 SECTM1 CANT1 UNC5D ACVR1B MMRN2 DSC1 SEMA6A GANAB S100A14 MMP2 CBLN4 RCN1 CD163 ABHD14B EMC10 FTL EXOC5 CPM F11 LRP11 JAM2 HCN1 TNFRSF19 ACYP1 KLK7 GP1BA GPNMB ROBO4 SEZ6 SYT1 PRRT2 FAH SCN2B SIL1 PTPRN2 ITIH4 TAFA1 CNTN6 C9 NTM ALAD ABRACL ATRNL1 LAMC3 PXDN GBA1 TAFA5 FRRS1L IGLL5 PNP NIF3L1 KRT82 ACTB BDNF ASPH AKR1A1 SORL1 LTBP1 NCR3LG1 OLFML3 TIMP1 MEGF8 YWHAE TNR INAFM1 GFRA3 STC1 SERPINE1 IFI30 PLD3 CTSO DLD SACM1L KRT23 CD248 PVR KRT85 CHIT1 CA10 ACYP2 KRT6B SDF4 CD109 GSN C4BPB GRIA4 GPR37L1 ADAM23 SERPIND1 ENPP6 TRH PGK1 DNASE2 CPXM1 TIMP2 BPNT2 NHLRC3 RNF13 MAP2 HAPLN4 NPTX2 LGI1 CRTAC1 SNCG SYN1 MIA CDH1 ANXA3 EFNA1 COL6A1 FMOD IGFBP2 PDGFB GALNT2 PRAP1 DPP3 ANXA5 YWHAZ LCAT ROBO2 NECTIN2 DSP ADGRB2 INAFM2 LRIG1 FCGBP WSCD1 SPOCK1 CAPG ANXA4 CFB SORCS3 CDH20 CLU FAIM2 GASK1B KRT2 CYCS SAA1 MFAP5 LNPEP ZNF84 PSMB2 TMSB10 HAPLN2 KRT7 SPRN DNAH11 NUCB2 TGOLN2 C1QL3 CRELD1 DMKN VWA7 NPC2 B4GALNT1 TINAGL1 EFEMP2 ITGAM GDF11 POF1B TUBA1B HCRT NOTCH2 CNTNAP3 CDH22 CBLN3 NLGN1 PRSS8 MYH8 CSTA ACE LMAN2 CNTNAP4 ERP44 MGAT1 S100A1 TNFRSF21 PTN ENPP2 TFPI MUC5AC CD81 PDIA6 FREM2 MASP1 LILRA2 SGCE FBLN2 LMLN HS6ST1 NID2 GSTM2 CFD NECTIN3 RNASE4 DNM1 CLIC4 TGFBI SCGB1D2 HSPB1 LRP4 H4C16 MRC1 HFE IDH1 EVPL PCDH1 DIPK1C PIP CNTN1 NRXN3 F12 PCOLCE CLIC1 PCSK2 PRCP PRDX6 PLOD1 C2 MMP8 SPINK6 INPP1 ALDH1A1 LCN2 KRT34 OLFM2 NDST1 EMILIN3 SPARCL1 LOC102724971 HS6ST3 SELPLG GPR37 PAMR1 FOLR1 HEG1 MSLN CTBS SCUBE2 DSG2 CHID1 SDCBP FCGR2A CDSN CSMD2 CP FGFR1 KNG1 TMEFF2 MDH1 ADAM15 TYRP1 LDLR NRN1 MAN2B2 CACNA2D2 DSG4 ITIH3 HRG A4GALT DLL1 CHAD ABHD14A PTPRT ANG SELENOF KCTD12 FKBP2 CPPED1 TIE1 SEMA6D C7 CSF2RA APCS NTRK3 IFNAR2 NXPH1 PTPRF BCHE FBLN1 LRP8 EDA2R FETUB BCAN SLC8A2 ADH1B CXADR GNS AZU1 KIT COL26A1 WFIKKN2 LAMB2 MSN IL1RAP DCN PEPD OPRPN PCYOX1 CRCT1 PLXNA1 MGAT2 SPINT2 PENK PIANP EPHA4 LGALS3 MATN2 KRT79 LAMA4 IL6ST RTN4R IGFBP6 GDPD3 UNC5B HLA-DPB1 MDH2 DAG1 IGLL1 PPIA CA11 MASP2 FGG PROZ C1QTNF4 LCP1 GDI1 TMEM59 L1CAM CTSS GSDMA KRTAP9-1 NPTX1 ST3GAL6 TBCA MYOC NENF PTPRK HPR LDHB LCN1 CLUL1 PDGFD LACRT S100A6 FAT2 LTBP4 APLP1 DDB1 ITIH2 TNFSF13B PCDHAC2 GDA BID CD200 COL1A1 PTPRZ1 PCP4 MAMDC2 TMED4 FBN2 IGLON5 CD55 KPLCE FLG2 PKP1 TFF3 CD177 FGFBP2 SERPING1 SEMA6B PDGFA NRCAM SEMA4C MCFD2 TALDO1 LRTM2 SPOCK2 CRIP1 FCN3 KIAA1958 DSC2 PROCR PODN AMY1C PTPRC CLN5 ST6GALNAC1 MSTN HSPE1 HRNR PRB2 C4A NTNG1 PTPRJ FSCN1 B4GALNT4 SH3BGRL3 BMP6 CPE ADAM17 SERPINF2 CFHR1 SHISA5 FOLR2 SLITRK4 PLG GGT5 CST3 ANGPTL2 ICAM5 S100B PDIA4 PPIB ARG1 ESD PSMA4 FDPS CACNA2D3 SEMG1 DBI CHST10 CALR LILRB4 THBS4 MXRA7 AMY2B MARCKS TOLLIP SCGB2A1 NSG1 DDAH2 NCAM1 ARSB CD9 ENTPD6 CST1 CHST6 PKM LRRC4 DPP7 TGFBR3 SMPD1 APOC1 PON1 SPP1 PCSK1N TPP1 GALNT10 SRGN LRRTM2 TAGLN3 DCBLD2 PLBD2 C1orf159 MAN2A1 KLK6 PLAUR SDHA TYRO3 CDH10 CLEC11A CRB2 CNTNAP5 BCAM ICAM1 SERPINA10 ADGRB1 APLP2 DPP10 PGRMC1 COL21A1 ALDH9A1 CHRD SCN4B PDXP CSPG5 GP5 ECRG4 IGFBP3 LAIR1 SPRING1 AZGP1 F2 CELSR2 CPLX2 BPGM LGALS1 KIAA0319 HYAL1 COL18A1 KRT10 VWA1 TMED3 CILP2 CUTA ESAM KRT14 COL1A2 ATF6B METRNL MAPT CBLN2 VASN TMEM132B DKK3 C8A MFGE8 CLSTN2 SCG3 PRNP EPHA7 MGST2 ERAP1 MAN1C1 NPTN THSD4 APOM MT3 SLC6A11 CD14 NLGN2 SCG5 LMNA SHISA4 KLKB1 SCRN1 GOLM2 TMEM132E CD5L SHISA7 SFRP4 SLC5A5 CACHD1 KRT73 ALDOC HAPLN1 PCSK1 CX3CL1 PRRT1 VGF TMEM132A OPRK1 LRP1B PSMB1 PRSS23 ADGRL1 SFRP1 CHST15 CD44 ITIH5 F7 H1-4 UBE2N SBSPON PLTP SH3BGRL ATP1B1 CSPG4 ERBB4 ADAMTSL4 CAT C1QTNF3 APOD CORO1A AXL KDR RCN2 RBP4 FRZB YWHAH SPRR1B ANGPTL4 PRELP FSTL3 ATP2B3 FABP3 CLSTN1 HAVCR2 HEXA PRH2 VSTM2A HSPA2 LOX LAMC1 MUSTN1 ACTG1 PLXNA2 GAL3ST4 FLNC AJAP1 CSF1R PSMB6 AGRN PBXIP1 CREG1 FSTL5 SCUBE1 FLNA PTK7 OMG CADM1 DDAH1 PLA2G2A TNFRSF12A EPHB3 BST1 CSF1 SPRR2E SUSD5 GPI OSCAR DPEP2 PLD4 MRC2 PRKCSH ITGB2 KRT1 ECM1 KRT77 HPRT1 CRISP3 IGSF8 HYOU1 SORT1 EFCAB14 PGLS COCH LGALS3BP MT1F C8G AMBP MPO SOD2 SEZ6L2 CNTFR GASK1A PGAM1 CRELD2 SMPDL3A KITLG CST6 PSMA7 IMPA1 B3GNT9 CDH13 ARSA BMP7 OSMR DLST MYL1 CPA4 ARSG GALNT18 ADAMTS8 SPARC PDIA3 DYNLL2 ALCAM CLEC3B ISLR CA2 TGM5 VIM APOE GMFB TAGLN GALNT1 KRT19 TGFBR1 CD300A MELTF PITHD1 DGCR2 PSAT1 KLK5 TPI1 FAM3C ANXA1 PFN1 ADGRL2 MAG GALNT7 NEO1 A2M ADRM1 KRT4 CD46 PCDH17 LAMA2 CILP KRT33B HBA2 CHST3 DIPK2B PPIC DNAJA1 KLK11 IGF2 GPR158 ICOSLG COL6A3 RELN GALNT17 MST1 LRRC4B COL2A1 TMED7 DYNC1LI2 COLEC12 SAA2 KPRP CASP14 PPT1 CDH18 CRIM1 S100A11 NAGA NICOL1 GRN NDRG4 CFI MAN1A1 MIA3 PF4 LAMP2 NTNG2 PAPPA2 CDH9 GM2A EPHA6 CPQ LRG1 ALB TMEM132C IGFBP4 BGN ENO2 CNDP1 ST8SIA3 TNFSF13 HLA-DRB4 HTRA1 FGL2 ACAN HBB ORM2 FBLN7 GFRA1 C1QA ADAMTS4 ATP6AP2 GALNT15 NUTF2 AOC3 DBH HAL CADM2 F13B KRT80 AFM LRIG2 CAMK2A PGLYRP2 KRT31 HBD JCHAIN C11orf87 NCCRP1 PCDHGC5 SLITRK3 AGT DDR1 PMCH ROR1 SSC5D PRSS35 CEND1 CCK GPR180 VWC2 CD84 HPX APOH C1QL1 ADIPOQ NPTXR CTSZ ITIH1 PTGDS KRT78 HGFAC DMBT1 P4HB FGA NLGN3 ART3 IGF2R CDH2 RNF123 ATP1A1 LBP CAMP GSTP1 TUBB4B THBS1 TXNDC5 SLC38A10 NXPH3 SERPINC1 ALOX12B CRHBP CADM4 CGREF1 NBL1 TGFB2 GALNS CDH11 CST4 KRT33A SERPINB3 NQO2 GGCT NEU1 SST ENDOD1 KRTAP4-1 WDR1 VSIG8 KRT6A ITM2B MFAP2 ITGB1 FRMPD1 APOA2 MIF GSS CDH15 SLC39A6 GNPTG POMGNT1 COL3A1 PFN2 AP2B1 DDRGK1 CD99L2 GC ERLEC1 CD93 SERPINB9 PCDH10 ENPP4 RIDA SQSTM1 GINM1 PCP4L1 PTPRR LINGO3 ADGRL3 DEFB1 SOD3 GSTO1 RNASE7 PTHLH NME1 PLXDC2 VSIG4 BSG CTSC QSOX1 ASAH1 HAGH TFRC FKRP NPEPPS JUP SNED1 PNPLA8 GREM1 NLGN4X CDH8 BMP1 F5 EZR C1orf56 FHL1 INHBC AVP NELL2 GGH PARK7 SERPINA7 F9 FZD3 HLA-A SERPINF1 FUCA1 EPHA5 ICAM2 ITGBL1 FLRT1 TMEM59L ATP6AP1 SNCB SLPI ASTN1 UNC5C CEMIP GDI2 TNFRSF14 QSOX2 LYNX1 GLO1 BAMBI UBE2V2 CD59 PILRA GALNT13 DCC MXRA8 SERPINB12 SPINT1 MDGA2 OGN NPDC1 THY1 ABCA2 TKT HLA-DRB3 ST6GAL2 YIPF3 ADAM10 MGAT4A GLRX SCN3B EMILIN1 PEBP1 SIAE MAN2A2 VMO1 CTSA CFP HSPA6 SGSH STX1B DLK2 FUCA2 SERPINA12 BLVRB TMEM132D NPPC EFNB2 HABP2 KRT16 LYPD6B CDH7 GAA RNH1 CALB2 ENO1 ADAM22 APOB ELN TNFSF12 NPY RGMA CAPNS1 C8B MGP MANBA KRT13 CPXM2 HBG1 HSPA5 PHPT1 SERPINE2 EGFR NRP1 KRT27 CAMK2B YWHAQ F13A1 CHRDL1 LRP1 ACP2 BOC ATP5F1A PGM1 SEMA3C CPN1 NOTCH1 GOLIM4 PTPRN CTSF VLDLR NFASC YWHAG MOG CCN5 SERPINA4 GAPDH FAM20C TNC CCN3 ADGRG1 CSTB LAYN XXYLT1 NOTCH3 METRN TGFBR2 CDH6 IGSF21 RFNG CARTPT C1QTNF1 HMCN1 S100A9 PLXDC1 CTSL CDA RECK C1QC CRP SPON2 SERPINA1 CYTL1 PSMA6 RTN4RL2 LAMP1 APOF LHPP ANTXR1 FAM234B LIPA AKR1B1 JAM3 CYRIB APOA4 COL11A1 SAA4 PVALB F10 SLITRK5 ATRN EPDR1 TREM2 TXN TMEM108 CDH4 EDN3 MYRF CFHR5 NEU2 KRT5 SORCS1 LUZP2 ITGB4 MLEC VTN LDHAL6B PRTN3 STC2 GALNT6 HCN2 SLC39A10 S100A7 B3GALNT1 PEBP4 CA3 CTHRC1 KRT36 LY86 DKK2 SERPINA6 KRT72 FAM20B PRDX3 SELENOP GLA CFL1 NRXN2 FLG LYVE1 GSR PRRT3 MFAP4 NID1 APMAP EXT1 LAMB1 GLG1 ZG16B FBLN5 LRFN2 PRDX1 AK1 MOXD1 FTH1 NAXE PNOC COL14A1 NXPH4 NEDD8 OLFML2A C1RL GPC1 FAM3A LY75 THBS2 HP GALNT16 CNTN2 XYLT1 PZP YOD1 RELT HLA-B PI16 RAB4B S100A8 B3GNT2 CPB2 CHI3L1 SEMA4D IDUA POFUT4 MYDGF PON3 TPBG WFDC2 PODXL2 KRTAP4-6 MINPP1 TIMP4 APOC2 RBP3 DSC3 S100A16 HSPG2 CPD ULBP2 TUBB PCDH8 TGM3 CCDC126 AFP SCRG1 COL12A1 WARS1 VAPA DNAJC3 COMP CAMK2D NAGLU TGM1 FN1 VCL RNASE2 CCDC13 FABP4 TXNRD1 TMEM25 CXCL12 HSP90AA1 LFNG PPP3CB ANPEP LSR CEL MGAT3 C1S SCARF1 NECTIN1 RNASET2 SPTB CTSD CRIP2 IL18BP ERAP2 S1PR1 WIF1 TCN2 WDHD1 ADAMTS3 SIGLEC14 VAMP2 PEA15 GLOD4 SEC23IP CFH KRT17 ADAM9 CLSTN3 CKB PAPLN EPHB6 GGT7 LTBP3 CACNA2D1 EFNA3 LPA SMOC1 DCHS1 MYH1 CD58 GPM6A MAN1B1 PRR4 SMPDL3B AEBP1 APOC3 ACTR3B EXTL2 UCHL1 PCDHGC3 ADAM11 CD74 MMP14 C1GALT1 PLXNB1 PSMB5 PSMA3 TRHDE MARCKSL1 SEMA3B APP FZD7 CPB1 PLOD3 SEMA4B ACTN2 ADPGK KIAA0319L GALC SUMF2 C1QB LTBP2 GOLM1 ADAMTSL2 IGF1 RGN CANX PLEKHB1 MB LTF B3GAT3 PSAP ATP1B2 CRLF1 SLIT1 STAB1 AHSG MBL2 CHGB PLA2G15 ZP2 EPHB2 ANGPTL7 CTSB CA1 RTN4RL1 CKM SEMA3G FGFR3 SLITRK1 DNER KRT81 TNFRSF1A PROS1 VSTM2B GAS6 ADA2 LGALS7B STX7 DCD GFRA2 MARCO B3GNT8 RTBDN APOL1 CADM3 GLDN PLXND1 PTPRG HEPACAM FCN2 KRT32 MEGF10 SFTPD MDK KRT35 JAG1 GRIA2 AHNAK HK1 KRT83 ATP5F1B MANSC1 MCOLN1 SERPINB6 CALY APOC4 QDPR SIGLEC9 SLIT3 COL4A1 KLK13 SERPINA5 BTD IGFBP5 CNTN5 SEMA3F GJC2 A2ML1 CD99 GPC4 QPCT ABI3BP TAFA2 GOT2 C1QTNF5 PSMA1 WFDC12 ANXA2 GPLD1 FABP5 CXCL16 SPOCK3 GRB2 NRXN1 SELENOM FABP7 PALM NUCB1 EEF2 SRPX SERPINA3 TTR IGFBPL1 PRDX2 PRKAR1A TXNDC17 PLXNB2 ADGRB3 ENPP5 ROBO1 SEZ6L TF CPAMD8 MEGF9 DTD1 UQCC4 RAD23B CHST12 CHST8 SULF2 LDLRAD3 SELENBP1 CA4 COL6A2 COLEC11 RNASE6 MGAT5 TUBA4A EFEMP1 PCDH9 ACHE PTPRM SORCS2 LUM ARMH4 SHBG IDS SBSN WBP2 MEGF6 VCAN B4GAT1 CNTNAP2 C6 UBQLN2 CRISPLD1 FCGR3A CDH5 DPP6 FAM174A APOA1 KLK10 CPN2 ISLR2 VIP CBR1 DSG1 CHI3L2 LSAMP SELL CHGA TMPRSS5 SIRPA MAN1A2 SHISA6 GABARAPL2 EPHA10 PTPRD NCAN FBN1 ADAMTS2 HLA-C EXT2 SEMA6C IGSF1 CFHR4 ECM2 KRT40 C16orf89 ITM2C WLS NPC1 COL4A2 TPM4 LINGO1 EFNA5 KRT9 BASP1 LGMN PREP CAMK2G NCAM2 HSPA8 CBLN1 IGL PDGFRB PROC CFHR2 NEGR1 RNASE1 B2M COTL1 CHL1 PCDH7 ADAMTS1 HEXB VNN1 CPVL MMP16 VWF C5 CRYM POSTN NRP2 ANGPTL1 HSPA13 NCSTN PPBP CHST1 CALB1 EFNB3 MDGA1 HLA-DRA TMSB4X PCSK9 OAF ST8SIA5 SLC4A1 RNF11 SLC39A12 COL16A1 FAM171A1 SEMA3E AGA OLFML1 KRT71 PLS3 C4B_2 PRG4 NDRG2 OXT CA14 PIGR WFDC1 LAMP5 PRL LYZ CCL14 TNXB ME1 ERBB3 ADM CCM2L SPRR2G OLFM1 BLMH CAPN1 FSTL4 KRT15 FGB CNTN4 SERPINB1 GPX3 NGFR CCN2 SCG2 CLMP IGFALS SDR9C7 LAMA5 TRMT2A OMD LDHA MANEAL

Column: mmc5.xlsx-protein_clusters-Protein
Genes (351): SLC3A2 CD55 NTRK3 PTPRN NPDC1 LBP NRXN2 RGMA CXCL16 CADM3 TAFA2 CBLN3 ECM1 EPDR1 CHGA ITPR3 CHI3L1 KLK6 PRRT3 CDH13 FBLN5 DKK3 ENPP5 VSIG4 SYN1 HDHD2 RNASE6 PLXNA1 CD300A NPEPPS LDLRAD3 EPHA5 PLD3 IGSF8 ADAMTSL2 CHST15 ADGRB2 LINGO1 EPHB6 ADGRB3 SH3BGRL TRHDE CA10 MGAT2 SOD1 LMAN2 WLS ABI3BP PCDH7 NRXN3 TMED7 SCN2B CSF1R NDRG4 MDK MDH1 PTPRZ1 MEGF8 CACNA2D1 RTN4RL2 APP FAM234B MEGF9 GSS PTPRK SPOCK3 CADM1 FGL2 EFEMP1 CHRDL1 EFNB2 AP2B1 NAGLU HTRA1 TRMT2A ICAM5 LDHB IGLL1 CDH2 GDI1 OTUD6B MANSC1 ADM NEGR1 CP LAYN CPQ DCC LAMP2 GALE IL6ST DLK2 SHISA7 TYRO3 PROCR ANGPTL2 LRRC4B FRRS1L LDHA SMOC1 ALCAM CNTFR TGFBR3 SLITRK1 PCDHGC5 ACAN CFB SPON1 NLGN1 LCAT EDNRB GFRA2 SPARCL1 B4GALNT1 PCDH10 SPP1 SCUBE1 LRBA CCN3 VGF YWHAE SYT1 NCAM1 CD59 NEO1 C16orf89 SERPINA6 ECHS1 GREM1 PCDH1 POFUT4 BACE1 GMFB NELL2 COL28A1 ACE ENO2 ITIH5 MUC19 ISLR2 LY6H AGA TNR MIF DHX57 SHISA6 CST3 SEMA7A NECTIN2 PTPRN2 HEPACAM NPTX2 FAM3C SELENBP1 GM2A WASL STX7 PARK7 NRXN1 CGREF1 SPINT2 CYTL1 HS6ST3 MAN2B2 QPCT CNTN3 ALDOC AGT SSC5D ESAM SGCE ATP1B1 RPL3 DTD1 ADAM23 GRN IDS RNASE1 NPTX1 NRCAM THY1 PIK3IP1 TNFRSF21 NCAN EPHA4 OMG NRGN WFIKKN2 C1QL3 CNTNAP2 UNC5C CBLN1 DNER B4GALT1 LGALS1 PKM IGF2R SPIDR MAPT MMRN2 VSTM2B AJAP1 MCAM NFASC MAN2A2 TMEM132D CXADR EPHB2 CHRD B3GALNT1 CADM4 ALDOA LRPPRC SEL1L TAFA1 ADAM11 CDC37 VWC2 RPL27A TMEM132A ENDOD1 SUCLG1 PTPRG GAP43 CSF1 FBLN2 EPPK1 RGMB CNDP1 CBLN4 L1CAM NPTXR RELN GPR37L1 MFGE8 ST6GAL2 MAN2A1 PTPRS CD81 PRRT1 CAMK2A POMGNT1 IMPA1 PTPRD IDH1 BASP1 MT3 LYNX1 SPOCK1 MEGF10 NME3 MOG LSR GOLIM4 CSPG5 YIPF3 DPP6 HYAL1 PCDH9 CTSC LSAMP ALB HPRT1 TMEM59L PPIA UBA1 EDN3 UCHL1 SCN3B TXNDC5 FSTL4 PCDHAC2 CRTAC1 PREPL PSAP COL15A1 PLXNB3 BCAN CDH8 PEBP1 COL18A1 SIRPA CHL1 PFN2 HSPA9 CDH4 GC COL6A1 CNTN4 PTPRT SEZ6L GDA EXTL2 YWHAG PILRA SCRN1 B4GAT1 HAPLN4 CHI3L2 FBLN7 CDH22 CCN2 TPI1 PAM SPRING1 TOP1 GOT2 SEZ6L2 MDGA2 CAMK2B NCSTN TNFRSF1B EPHA7 CACNA2D2 COL2A1 PIANP APOE ST8SIA3 MLEC GOT1 CRELD1 EFNB3 PODXL2 NTNG1 GALNT2 VSTM2A ADGRL3 SORCS3 APLP1 YWHAZ DDAH1 CAMK2G SEZ6 WFDC2 NAXE NPTN PLXDC2 CADM2 ADGRL1 DPP10 PCDH17 PRNP LINGO3 MANEAL NCAM2 NNT SPON2 SNRNP200 OPCML RECK ENPP4
